Gene lists read by software from the paper's tables and supplementary files (Rummagene). Names were converted to human gene symbols, whatever the organism studied; row order is not kept.

Genes (237): ABCA3 ABCD2 ABRACL ACSM5 ADAM21 ADAM28 ADAM30 ADGRE2 AIDA ALOX5 ANXA11 ARHGAP20 BET1L BPIFA3 BROX BTNL9 C20orf144 C2orf78 C9orf40 CABYR CACNA1B CALHM1 CAPZB CBFA2T2 CCDC93 CCL21 CD244 CDK12 CDK5RAP1 CENPE CEP350 CEP85L CES1 CFAP221 CHI3L1 CIMAP1A CLPP COG6 CTAGE1 CTDSPL2 CTTN CYP11B1 CYP2C18 CYP4F2 CYP4F22 CYP4F3 DDX18 DECR1 DEFA1 DEFA5 DIAPH2 DLGAP5 DMBT1 DTWD2 DUSP11 E2F1 EIF2S2 ELOVL3 ERI2 FAM167A FAM168B FAM227A FAM240B FDPS FLVCR2 FRG2 FRYL GAPDH GBF1 GIMAP1 GIMAP2 GIMAP4 GIMAP7 GLT8D2 GML GSTA1 GZMB GZMH H2AC18 H2BC21 HIF1A HLA-A HLA-C HLA-DQB1 HS3ST4 HSPD1 HYAL4 IFNB1 IGL IGLL5 ITLN1 ITLN2 IVL IWS1 JMJD4 KCNK2 KCNQ1 LCMT1 LCORL LRCH3 LY6D MAL MALSU1 MAP3K2 MBD3L1 MEST MIA2 MIA3 MLF1 MRPL15 MUC16 MYO7B NBDY NBPF1 NBPF26 NBPF4 NBPF6 NCAPH NDST4 NECAB3 NFKB2 NOS1AP NPAT NPM1 NR2F1 NXF2 OBP2A OBP2B OR10H1 OSBPL1A P2RX6 PAX8 PCDHB10 PCDHB15 PCDHB4 PCGF2 PCMTD2 PDCD11 PDE5A PDILT PIGG PITX3 PLCB3 PLCE1 PLCG2 POM121C PPFIA1 PPM1L PPP1CB PPP2R3B PPP3CA PRAME PRDM2 PRG2 PRG3 PRKAA1 PSD PSMB3 PURA PWWP2A RAB21 RABL2A RAD54B RAF1 RALGDS REC114 REDIC1 REXO5 RIC8A RMDN2 RNF180 RUSC1 SAA1 SCGB1A1 SCGB1C1 SDHC SELENBP1 SHCBP1 SHISAL2B SIAH1 SIRT3 SLC1A6 SLC25A15 SLC26A11 SLC28A3 SLC2A13 SLC43A3 SLC7A4 SMNDC1 SNAP47 SNAPC1 SNTA1 SPAM1 SPATA31D1 SPATA31F1 SPIN2A STAG1 TAAR9 TACC1 TCEA1 THADA THSD1 TIRAP TMEM177 TMEM230 TMEM254 TRIP11 TRIP4 TUBA1A TUBA3C UBQLN2 UGT2B4 USP25 VMA22 XDH ZDHHC19 ZDHHC20 ZFP36L2 ZKSCAN4 ZKSCAN8 ZMAT3 ZNF135 ZNF184 ZNF268 ZNF3 ZNF354A ZNF354B ZNF391 ZNF550 ZNF558 ZNF564 ZNF677 ZNF709 ZNF791 ZNF850 ZSCAN26 ZSCAN9
Column: Table1.XLSX-Table_S5-Unnamed_4
Caption: Click here for additional data file

Genes (189): ABCA2 ABCD2 ACADL ACSM5 ADGRD1 ADGRE2 ADGRL3 ADH5 ANKAR ANTXR2 ANXA11 ARL9 ARSH ASNSD1 ATP5PO B3GALT5 BAK1 BCR BMP8A BMP8B BTN1A1 BTN2A2 BTN3A2 BTN3A3 CCDC93 CCNG1 CD200R1 CDH7 CEACAM1 CES1 CFAP221 CLIC3 CNOT3 CST3 CYP11B1 CYP2C18 CYP2C19 CYP4F2 CYP4F3 DDX18 DEFA1 DEFA5 DLGAP5 DPP7 EEF1A1 EEPD1 ELOA ENTPD2 ERG28 FAABTP FAM20C FAM240B FBLN7 FCRL5 FLVCR2 FOXN3 FSIP2 FUT7 GALE GCSAML GIMAP1 GIMAP4 GIMAP5 GJA5 GZMB HLA-A HLA-B HLA-C HLA-DOB HLA-DQB1 HMGCL HOPX HS3ST4 HSPD1 IGLL5 IL12A IL9R IP6K3 ITGB2 ITLN2 ITPR3 ITSN1 KANSL1L L2HGDH LCN12 LENG1 LILRB2 LILRB3 LILRB5 LPCAT4 LRRC74B LSAMP LYPLA2 MAL MBOAT7 MED22 METAP1 MICA MICB MPG MUC2 NBPF4 NBPF6 NIPA1 NIPA2 NLGN4X NPHP1 NPRL3 OBP2B OCIAD2 OR10H1 OXCT2 P2RX6 PAICS PITHD1 PLAC9 PLCXD1 PMS1 POM121C PPIE PRAME PRG2 PTGDS PXDNL RAB36 RABL2A RALGDS RAP1GAP2 RHBDF1 RMP64 RPL11 RPL21 RPL7A RPS13 RPS2 RPS27 RPS9 SCHIP1 SHCBP1 SIAH1 SLC26A11 SLC28A3 SLC2A11 SLC43A3 SLC7A4 SNRNP25 SPATA31D1 SPIN2A SPMAP2L SRP72 SURF1 SURF2 SURF6 TAAR1 TAF9 TECRL TIRAP TMC4 TMEM177 TMEM254 TMEM87B TRA TRIM10 TRIM15 TRIM22 TRIM26 TRIM5 TRIM7 TRIP11 TRIT1 TRPV6 TSEN34 TSPAN17 TSPAN7 TTC8 TUBA1A TUBA3C UAP1L1 UGT2B4 USP25 VNN1 ZDHHC19 ZNF14 ZNF184 ZNF2 ZNF208 ZNF420 ZNF709 ZNF791
Column: Table1.XLSX-Table_S6-Unnamed_4
Caption: Click here for additional data file

Genes (58): ABCD2 ACSM5 ADGRE2 ANXA11 CCDC93 CES1 CFAP221 CYP11B1 CYP2C18 CYP4F2 CYP4F3 DDX18 DEFA1 DEFA5 DLGAP5 FAM240B FLVCR2 GIMAP1 GIMAP4 GZMB HLA-A HLA-C HLA-DQB1 HS3ST4 HSPD1 IGLL5 ITLN2 MAL NBPF4 NBPF6 OBP2B OR10H1 P2RX6 POM121C PRAME PRG2 RABL2A RALGDS SHCBP1 SIAH1 SLC26A11 SLC28A3 SLC43A3 SLC7A4 SPATA31D1 SPIN2A TIRAP TMEM177 TMEM254 TRIP11 TUBA1A TUBA3C UGT2B4 USP25 ZDHHC19 ZNF184 ZNF709 ZNF791
Column: Table1.XLSX-Table_S7-Unnamed_3
Caption: Click here for additional data file

Genes (666): AAR2 ABCA1 ABCB5 ABCB6 ABCF3 ABHD15 ABHD3 ABHD8 ACADL ACHE ACMSD ACOX3 ACTL6B ACTR3 ACVR2A ADCYAP1 ADGRE2 ADGRE3 AFG3L2 AGBL4 AGFG2 AHDC1 AHNAK2 AKAIN1 AKAP8 AKAP8L ALDOB AMFR AMH AMT AMY2B ANGPTL6 ANKHD1 ANO8 ANTXR2 ANXA11 ANXA2 AOC3 AP2M1 APPBP2 ARAP1 ARHGAP39 ARHGAP9 ARHGEF37 ARK2C ARK2N ASH1L ASIP ASPA ATG101 ATG9A ATP12A ATP2A3 ATP2B2 ATP2B4 AUH BAAT BCKDK BCL2L1 BIN1 BLTP2 BPIFA1 BPIFA3 BPIFB2 BPIFB6 BRD4 BTBD9 C1orf210 C20orf173 C3 CA10 CABLES1 CABYR CACNA1B CACNA2D2 CALM2 CALR CAMKMT CAPZA1 CASR CAVIN4 CCDC90B CCDC92 CCL15 CCL16 CCL3 CCL4 CCM2L CCNT2 CD180 CD1A CD70 CD84 CDK5R2 CDKAL1 CENPT CEP250 CEP290 CFAP57 CFAP65 CFAP97 CGN CHAF1A CHCT1 CHRD CHRDL2 CIMAP1B CIP2A CLUH CLUL1 CLXN CNBP CNPPD1 COG2 COG4 COG6 COL12A1 COLEC12 COMMD5 COMMD7 COPG1 COPG2 COX4I2 CPNE1 CRAMP1 CRYBA2 CSF1R CSPG5 CTNS CWC27 CXXC5 CYP27A1 CYP4F2 CYP4F22 DAB2 DAG1 DAZL DCAF16 DCTN4 DCUN1D3 DDA1 DDIT3 DERA DIAPH1 DIS3L2 DLEU7 DMTN DNAAF9 DNAH3 DNAJB2 DNAJB5 DNMT1 DOK2 DOT1L DPH1 DPH7 DR1 DSN1 DUOX1 DUSP22 DUSP23 DUSP5 DVL3 DYNLRB1 E2F1 E2F3 EEF1A1 EFCAB8 EHMT1 EIF2AK3 EIF2B5 EIF2S2 EIF3H ELF2 ELOVL3 EMILIN2 ENOSF1 ENTPD8 EPHB3 EPHB4 EPHX3 EPO ERGIC3 ERP44 ESCO1 ESR1 ETNK1 ETV3 FAM162B FAM184B FAM81B FARSA FBXO25 FBXO33 FBXO38 FCGR1A FCRL5 FCRL6 FEV FHIP2A FHIP2B FLRT3 FOXG1 FOXO1 FOXS1 FREM2 FSD1L FSHR FTH1 FXYD5 FYB2 G6PC1 GAPDH GBP1 GBP2 GBP4 GBP6 GCDH GDF5 GFRA2 GGT6 GHRL GIGYF1 GLB1L GLI1 GNAO1 GNB2 GPATCH11 GPATCH8 GPR84 GPRC6A GPT GPX1 GPX3 GREB1L GRHL1 GTF2B GTF3A GTPBP3 GTSF1L GZMB HAAO HACL2 HBEGF HEATR5B HFM1 HHIP HIC1 HMGXB3 HNRNPA1 HNRNPCL1 HPN HR HRH4 IARS1 ID1 IDI1 IDUA IFIT2 IGF2BP3 IGLL5 IL31RA IL9R IMPACT IMPG1 INHBC INHBE INPP5A INVS IRAK2 IRF4 ITCH ITGA5 ITGAE IYD JAG2 JAKMIP2 JAM2 JMJD1C JSRP1 KAT8 KCNK10 KHDRBS3 KIF3B KIF5A KITLG KLF14 KLF7 KLHDC7B KLRG2 KNTC1 KYAT3 LAMA3 LAX1 LCMT1 LCOR LCORL LGI3 LINGO3 LMF2 LNX1 LRCH4 LRP1B LRP2BP LRRC14 LRRC8B LRRC8C LRRC8D LRRFIP2 LUC7L3 LYRM1 MACROD2 MAP1LC3A MAP4 MAPRE1 MBD6 MED28 MEIS2 METTL15 METTL16 METTL17 METTL4 MGAM2 MIB1 MIOX MKRN1 MNT MOK MORN5 MOS MOSPD3 MROH8 MRPL34 MRPL39 MRPL42 MRPS31 MSANTD3 MSL2 MTA3 MTCL2 MTUS1 MUC3B MYBBP1A MYH15 MYLK2 MYO1D MYO6 MYOZ3 NBDY NCAPG NCAPH2 NCKAP1L NDC80 NDUFA3 NDUFA8 NETO2 NHLRC3 NICN1 NIPA1 NIT2 NLRC4 NMUR2 NOCT NOL4L NOTCH3 NOXA1 NPM2 NR4A1 NRBF2 NRDE2 NRG2 NRXN3 NSMF NTRK3 NUDT14 NUP205 NUTF2 NYAP2 OAZ1 OGN OMD OPTC OR10H1 OR1L4 OR56A4 ORC4 OSBPL1A OXER1 P2RX1 P2RX5 P2RY11 PAM PAPOLA PAX8 PCDHGA1 PCDHGA4 PCDHGC3 PCDHGC4 PCDHGC5 PCGF5 PCOLCE PDE1B PDE6A PDGFRB PDILT PEAK3 PFDN1 PGLYRP2 PHACTR4 PHF24 PHKB PHYHIP PIGO PIGU PILRA PILRB PITPNA PITX3 PKN2 PLAG1 PLAGL2 PLEKHG1 PLEKHJ1 PLP2 PLPPR1 PLVAP POFUT1 POLR2H POM121C POP7 PPCDC PPP1R1A PPP2R3A PPP2R3B PPP6R2 PRKAG3 PROCA1 PROSER1 PRPF8 PRSS36 PSMC1 PTPRN PTPRN2 PURA PYCARD RAB19 RAD23A RALGAPA1 RALGAPB RALGDS RANBP10 RAP1GAP2 RASAL3 RBM22 RBM39 RCC1 RDH14 RECQL RECQL4 REEP4 RESP18 RETREG2 REXO5 RGP1 RHOA RNASE7 RNF169 RNF216 ROCK1 ROMO1 ROR1 RP1 RPA1 RPH3AL RPIA RPL21 RPL8 RPS15A RPS2 RPTOR RREB1 RSRC2 SAMD9 SAP25 SBF1 SBF2 SCGB3A2 SCO2 SDF2 SERPINB5 SERPINF1 SERPINF2 SF3B3 SFSWAP SFTPC SH3GL1 SHCBP1 SHF SI SIRPA SKIC3 SLA2 SLAMF6 SLAMF8 SLC17A5 SLC18A1 SLC23A3 SLC24A5 SLC25A28 SLC26A1 SLC26A2 SLC30A6 SLC38A9 SLC39A2 SLC43A2 SLC4A11 SLC4A9 SLC6A7 SMAD9 SMARCC1 SMC4 SMC6 SMCHD1 SMG6 SMIM3 SNRNP25 SNRPD1 SNX25 SOCS2 SOS1 SOX17 SP8 SPAG4 SPAST SPATA31D1 SPATA31G1 SPATA6 SPIN2A SPINK5 SPINK7 SPRY1 SRR SRRT SS18 SSH2 SSR1 SSX2IP ST18 ST3GAL1 ST3GAL6 STAT1 STK16 STOML2 STOML3 SUN5 SUPT6H SVOP SWT1 SYCE2 TADA2A TAF1B TAF7 TAOK1 TAPT1 TAX1BP3 TBPL2 TEKT1 TERB2 TESPA1 TFR2 TGIF1 THADA THAP11 THOC1 THPO THSD1 TIE1 TLL1 TM9SF4 TMCO1 TMEFF1 TMEM175 TMTC3 TNFSF15 TNFSF18 TNFSF4 TNIP1 TNS1 TOMM70 TPPP2 TPX2 TRAF3IP2 TRIM5 TRIM59 TRIM72 TRIP4 TRIP6 TRMT1L TRNAU1AP TRPV1 TSNAXIP1 TSPAN17 TSPYL1 TTC27 TTC39C TTLL11 TTLL9 TUBA1C TUBA4A TUFT1 TYMP TYMS UBA2 UBE2D2 UBQLN2 UBR5 USP14 USP25 UTP23 VCP VIPR2 VPS35 VPS8 VWA5B2 WDR20 WDR45B WDR81 WIZ WNT2B WNT6 WTIP XKR7 XPO7 XPR1 XRRA1 YBX1 YES1 YIPF4 ZAN ZBTB14 ZCCHC8 ZFAND2B ZFAT ZFP36L2 ZKSCAN5 ZMYND19 ZNF182 ZNF189 ZNF219 ZNF250 ZNF300 ZNF326 ZNF333 ZNF34 ZNF341 ZNF385A ZNF394 ZNF521 ZNF609 ZNF644 ZNF7 ZNF709 ZNF75A ZSCAN25 ZSCAN32 ZSWIM6
Column: Table1.XLSX-Table_S9-Unnamed_4
Caption: Click here for additional data file

Genes (652): AATF ABCB6 ABCC4 ABCF3 ABHD15 ABHD3 ABO ACADM ACMSD ACOX3 ACTL6B ACTRT2 ADARB2 ADD3 ADGB ADGRD1 ADGRG5 ADGRV1 ADORA1 AFG2B AGBL4 AGFG2 AHDC1 AHNAK2 AIRE AKAIN1 AKAP8 AKAP8L AKR1A1 ALDH9A1 ALG3 AMFR AMH AMHR2 ANKRD13B AP2M1 APP ARAP1 ARB2A ARHGAP40 ARHGEF5 ARRDC4 ARSK ASAP2 ASH1L ASIC4 ASPA ATG101 ATG7 ATG9A ATN1 ATP2A3 ATP2B2 ATP6V0A4 AZU1 B3GNT4 BAG3 BBS4 BCKDK BCL2L1 BIN1 BIRC6 BLOC1S6 BPIFB2 BRD4 BRMS1L C20orf173 CA10 CACNA1A CAGE1 CALML5 CAMK2N2 CAPN8 CBLN3 CCDC102A CCDC17 CCDC92 CCM2L CCNO CD164L2 CD180 CD22 CD8A CD8B CDC40 CDCA4 CDH7 CDK5R2 CDKN1A CDKN2A CENPX CEP250 CEP290 CFAP410 CFAP65 CFAP92 CFD CHAF1A CHCHD3 CHI3L1 CHP1 CHPF CHRD CHRDL2 CHTOP CIBAR2 CIMAP1B CLINT1 CLRN2 CLUH CLUL1 CNBP CNOT11 CNPPD1 COL12A1 COLEC12 COMMD7 COPG1 COPG2 COQ9 COX4I2 COX5A COXFA4L3 CPLX3 CPO CREG2 CRYBA2 CSMD2 CTNS CYP27A1 CYP4F22 DACH1 DAPL1 DCAF16 DCLK1 DDIT4L DDO DENND2A DEPDC5 DES DHX29 DIABLO DLGAP1 DMTN DNAH3 DNAI1 DNAJB2 DNPEP DNTT DOCK6 DOK2 DOK4 DOT1L DPH1 DPH7 DPYD DR1 DSN1 DUOX1 DUSP23 DVL3 ECE2 EDN2 EEF1A1 EEFSEC EFCC1 EHMT1 EIF2B5 EIF3H EIF4G1 EMG1 EMILIN2 ENO2 ENOX1 EPB41L4B EPHX3 EPO ERAP1 ERGIC3 FABP4 FABP9 FAM184B FAM193A FAM219A FAM219B FAM81B FAT3 FBXO25 FCN3 FCRL6 FEV FFAR1 FFAR3 FGFRL1 FHIP2B FNBP1L FOXF1 FOXO1 FOXS1 FREM2 FTH1 FTL FXYD5 FYTTD1 GABRA4 GATA2 GATM GDF5 GFRA2 GHRL GIGYF1 GIT1 GLB1L GLI3 GMPPA GNAO1 GNB2 GOLGA4 GPBP1L1 GPNMB GPR150 GPR84 GPX3 GRID1 GRM4 GRP GTSF1L GZMB H1-10 HAAO HAND2 HAS2 HERC2 HFM1 HHIP HIC1 HIPK2 HIVEP3 HLCS HMGB2 HMX1 HNMT HNRNPA1 HPN HR HRH4 HS3ST2 HS3ST6 HSPG2 HTR3C HTR3E IARS2 ID1 IDUA IGF2BP3 IGSF21 IL1R2 IL31 IL31RA ILF2 IMPACT IMPG1 INHBB INO80 INSIG2 IQSEC2 IRAK2 IRF4 ITGA5 ITGAE IYD JAG1 JAG2 JSRP1 KANK2 KAT8 KHNYN KIAA1143 KIF15 KIF24 KIF2A KIF3B KITLG KLF13 KLF14 KLF7 KLHDC7B KLHL7 KRCC1 LAMA3 LAMA4 LARGE1 LARP1 LCMT1 LCORL LDB3 LDLR LGI3 LIMS2 LINGO3 LMF2 LPIN2 LRCH3 LRCH4 LRP1B LRRC43 LRRC45 LRRC8B LRRC8C LRRFIP2 LSM7 LYRM1 LYSMD3 MALSU1 MANBA MAP3K6 MAST4 MCEMP1 MCIDAS MED16 MED28 MEMO1 MEPCE METTL16 METTL24 MIOX MISP MKRN1 MMP16 MNAT1 MORN5 MOS MOSPD3 MPI MROH8 MRPL42 MRPS25 MSANTD3 MTA3 MTAP MTCL2 MTREX MUC4 MYBPH MYLK2 MYO16 MYO6 MYOM1 MYORG MZF1 NASP NAV1 NCAPG NCAPH2 NCKAP1L NCOA3 NCR2 NDC80 NDUFA8 NDUFB10 NDUFS5 NET1 NFKB1 NHLRC3 NLRC4 NOBOX NOL4L NOTCH3 NOTUM NPAS2 NPM2 NPR1 NR2C2 NRCAM NRDE2 NRG2 NRXN3 NSG1 NTF3 NTRK3 NUDT14 NUDT2 NUDT4 NUP210 NUP42 NUSAP1 NYNRIN OAZ1 OIP5 OPN4 OPRM1 OR1L4 OXER1 P2RX1 P2RX5 PABPC4 PALM PAX1 PCGF5 PCMTD1 PCOLCE PDE1B PDGFRB PEAK3 PET100 PFKL PGLYRP2 PHB2 PHLPP1 PHYHIP PILRA PLAG1 PLAGL2 PLCB3 PLEKHG1 PLEKHJ1 PLPP1 PLXNA4 PNPLA6 POFUT1 POLR2C POLR2H POLR3D POLR3G POP7 POU5F2 PPCDC PPP1R1A PPP1R35 PPP4R2 PPP6R2 PRDM16 PRDX1 PRDX6 PRKAG2 PRKAG3 PRMT3 PROSER1 PRPF8 PRR14L PRSS36 PRSS53 PSMC1 PTBP1 PTP4A1 PTPN3 PTPN6 PTPRN PTPRN2 PXDNL RAB19 RAB32 RAB44 RAB7A RAC3 RAN RAP1GAP2 RAPGEF2 RASAL3 RASGRF1 RBM19 RBSN REEP4 RESP18 RETN RETREG2 RFX8 RHOU RMND5A RNF149 RNF169 ROR1 RPA1 RPH3AL RPL35 RPL3L RPN2 RPS2 RPS5 RPSA RRAGC RREB1 RSPH4A RUBCN RUVBL1 SAP25 SAP30 SBF1 SCAMP2 SCHIP1 SCO2 SDHAF3 SDR39U1 SEC61A1 SERPINF1 SERPINF2 SFTPC SGIP1 SH3BP2 SH3GL1 SHF SIM2 SIX1 SKIC3 SLA2 SLAMF8 SLC23A3 SLC26A1 SLC27A5 SLC28A1 SLC30A6 SLC37A3 SLC38A9 SLC4A3 SLC5A9 SLC6A7 SLC9C2 SLCO2B1 SLCO6A1 SMARCA4 SMC5 SMC6 SMCHD1 SMG6 SMNDC1 SNRPD1 SOCS2 SOS1 SP1 SPAST SPATA31D1 SPATA6 SPC24 SPEG SPINT1 SPMIP6 SPPL2B SPRY1 SSR1 ST3GAL1 STK16 STMN4 STOML2 STOML3 STUM STX18 STX2 SUN5 SVOP SYK SYTL1 TACR3 TAMM41 TAS2R3 TAS2R4 TAX1BP3 TBC1D22A TBC1D8 TBPL2 TESPA1 TFR2 THAP5 THPO TLL1 TLL2 TM9SF4 TMCC3 TMCO1 TMEFF1 TMEM175 TMEM230 TMEM42 TMT1A TMTC3 TNFSF18 TNFSF4 TNIP1 TNIP2 TNKS TPD52L2 TPRG1L TPX2 TRAPPC5 TRIM24 TRIM28 TRIP4 TRMT5 TRPV1 TSGA13 TSPYL1 TTC27 TTC39C TTLL9 TUBA1C TUBA4A TYMP UACA UBE2D3 UBE2M UBE3D UBR5 UBXN6 ULK3 USP48 UTP23 UVRAG VGLL3 VKORC1 VPS13B VPS18 VWA5B2 WAPL WASF2 WDR33 WDR81 WEE2 WIZ WNT2B WNT6 XKR7 XPO7 XRRA1 YIPF4 YWHAZ ZAN ZBTB14 ZBTB45 ZC2HC1A ZCCHC2 ZDHHC19 ZDHHC3 ZFAND2B ZKSCAN5 ZMYND19 ZNF154 ZNF182 ZNF212 ZNF300 ZNF385A ZNF398 ZNF501 ZNF502 ZNF584 ZNF609 ZNF644 ZNF646 ZNF709 ZNF837 ZSCAN25 ZSCAN32 ZSWIM6 ZUP1
Column: Table1.XLSX-Table_S10-Unnamed_4
Caption: Click here for additional data file

Genes (291): ABCB6 ABCF3 ABHD15 ABHD3 ACMSD ACOX3 ACTL6B AGBL4 AGFG2 AHDC1 AHNAK2 AKAIN1 AKAP8 AKAP8L AMFR AMH AP2M1 ARAP1 ASH1L ASPA ATG101 ATG9A ATP2A3 ATP2B2 BCKDK BCL2L1 BIN1 BPIFB2 BRD4 C20orf173 CA10 CCDC92 CCM2L CD180 CDK5R2 CEP250 CEP290 CFAP65 CHAF1A CHRD CHRDL2 CIMAP1B CLUH CLUL1 CNBP CNPPD1 COL12A1 COLEC12 COMMD7 COPG1 COPG2 COX4I2 CRYBA2 CTNS CYP27A1 CYP4F22 DCAF16 DMTN DNAH3 DNAJB2 DOK2 DOT1L DPH1 DPH7 DR1 DSN1 DUOX1 DUSP23 DVL3 EEF1A1 EHMT1 EIF2B5 EIF3H EMILIN2 EPHX3 EPO ERGIC3 FAM184B FAM81B FBXO25 FCRL6 FEV FHIP2B FOXO1 FOXS1 FREM2 FTH1 FXYD5 GDF5 GFRA2 GHRL GIGYF1 GLB1L GNAO1 GNB2 GPR84 GPX3 GTSF1L GZMB HAAO HFM1 HHIP HIC1 HNRNPA1 HPN HR HRH4 ID1 IDUA IGF2BP3 IL31RA IMPACT IMPG1 IRAK2 IRF4 ITGA5 ITGAE IYD JAG2 JSRP1 KAT8 KIF3B KITLG KLF14 KLF7 KLHDC7B LAMA3 LCMT1 LCORL LGI3 LINGO3 LMF2 LRCH4 LRP1B LRRC8B LRRC8C LRRFIP2 LYRM1 MED28 METTL16 MIOX MKRN1 MORN5 MOS MOSPD3 MROH8 MRPL42 MSANTD3 MTA3 MTCL2 MYLK2 MYO6 NCAPG NCAPH2 NCKAP1L NDC80 NDUFA8 NHLRC3 NLRC4 NOL4L NOTCH3 NPM2 NRDE2 NRG2 NRXN3 NTRK3 NUDT14 OAZ1 OR1L4 OXER1 P2RX1 P2RX5 PCGF5 PCOLCE PDE1B PDGFRB PEAK3 PGLYRP2 PHYHIP PILRA PLAG1 PLAGL2 PLEKHG1 PLEKHJ1 POFUT1 POLR2H POP7 PPCDC PPP1R1A PPP6R2 PRKAG3 PROSER1 PRPF8 PRSS36 PSMC1 PTPRN PTPRN2 RAB19 RAP1GAP2 RASAL3 REEP4 RESP18 RETREG2 RNF169 ROR1 RPA1 RPH3AL RPS2 RREB1 SAP25 SBF1 SCO2 SERPINF1 SERPINF2 SFTPC SH3GL1 SHF SKIC3 SLA2 SLAMF8 SLC23A3 SLC26A1 SLC30A6 SLC38A9 SLC6A7 SMC6 SMCHD1 SMG6 SNRPD1 SOCS2 SOS1 SPAST SPATA31D1 SPATA6 SPRY1 SSR1 ST3GAL1 STK16 STOML2 STOML3 SUN5 SVOP TAX1BP3 TBPL2 TESPA1 TFR2 THPO TLL1 TM9SF4 TMCO1 TMEFF1 TMEM175 TMTC3 TNFSF18 TNFSF4 TNIP1 TPX2 TRIP4 TRPV1 TSPYL1 TTC27 TTC39C TTLL9 TUBA1C TUBA4A TYMP UBR5 UTP23 VWA5B2 WDR81 WIZ WNT2B WNT6 XKR7 XPO7 XRRA1 YIPF4 ZAN ZBTB14 ZFAND2B ZKSCAN5 ZMYND19 ZNF182 ZNF300 ZNF385A ZNF609 ZNF644 ZNF709 ZSCAN25 ZSCAN32 ZSWIM6
Column: Table1.XLSX-Table_S11-Unnamed_3
Caption: Click here for additional data file

Paper: PMC9135160
